Source: Rummagene, which extracts columns of genes from supplementary tables. Genes are given as human symbols even where the study used another organism, and not in the table's order.

Genes (2381): A2M AADAT AAMP AARSD1 ABCA8 ABCE1 ABHD13 ABHD14B ABHD17C ABHD3 ABHD5 ABLIM2 ABTB2 ABTB3 ACAA1 ACAA2 ACADSB ACAP1 ACAP2 ACAT1 ACO1 ACO2 ACOT11 ACSL1 ACSL6 ACSS1 ACTN1 ACTR2 ACTR3 ACTR5 ADAM23 ADAMTS3 ADAR ADAT1 ADCY1 ADCYAP1R1 ADD1 ADGRA1 ADGRA2 ADGRL2 ADGRL3 ADGRV1 ADHFE1 ADI1 ADM ADO ADORA2B ADPRS ADSS1 AFAP1 AFAP1L2 AFF3 AGAP1 AGAP3 AGPAT3 AHNAK AHSA1 AIFM1 AK1 AK4 AKIP1 AKIRIN2 AKT1 AKT2 ALAS1 ALDH1A3 ALDH5A1 ALKAL2 ALYREF AMER1 AMER2 AMMECR1 AMOTL1 ANAPC10 ANAPC15 ANKH ANKIB1 ANKLE2 ANKRD13A ANKRD13B ANKRD16 ANKRD20A1 ANKRD44 ANKRD50 ANKRD6 ANKS1A ANO6 ANPEP ANTXR2 ANXA6 AP1B1 AP1G1 AP1S1 AP3B2 AP3S1 AP5Z1 APBA1 APCDD1 APEX1 APH1B APLNR APMAP APOD APOL4 APOLD1 AQP1 AQP7 ARAP2 ARCN1 AREL1 ARF1 ARFGAP3 ARFGEF2 ARHGAP10 ARHGAP11B ARHGAP19 ARHGAP21 ARHGAP24 ARHGAP31 ARHGAP44 ARHGAP6 ARHGDIA ARHGDIB ARHGEF1 ARHGEF26 ARHGEF9 ARID5A ARL17B ARL2BP ARMC10 ARMCX5 ARMH3 ARNT ARNT2 ARPC2 ARPC4 ARPC5 ARPC5L ARPIN-AP3S2 ARSJ ARV1 ASB1 ASB7 ASCC2 ASCC3 ASH1L ASH2L ASIC3 ASL ASMTL ASPHD2 ASTE1 ASXL3 ATAD2 ATAD2B ATG13 ATG3 ATG4D ATG9A ATL3 ATN1 ATOH8 ATP10B ATP11B ATP2A2 ATP5F1C ATP5PF ATP6AP1 ATP6V1B2 ATP6V1E1 ATP7A ATP7B ATP9A ATRN ATXN7L3 AXIN2 B3GALNT1 B3GALT6 B3GAT1 B3GLCT B3GNT5 B4GALT3 B4GALT5 BAALC BACE1 BACH1 BAG3 BAG5 BAIAP2 BAMBI BASP1 BCAR1 BCCIP BCHE BCL2 BCLAF1 BCOR BCS1L BEND5 BFSP1 BICC1 BIVM BLID BLOC1S3 BLTP3B BMP5 BMPR1B BMPR2 BNC1 BNC2 BNIP1 BNIP2 BNIP3 BOP1 BRD3 BRD9 BRPF1 BRPF3 BSN BTBD3 BTBD6 BTF3 BTN2A1 BUD23 BYSL BZW1 C11orf24 C17orf58 C19orf47 C19orf53 C1QTNF1 C1QTNF4 C1S C1orf198 C1orf226 C2CD2L C3orf70 C6orf89 C8orf58 C8orf76 C8orf82 C9orf78 CACNA1C CACNA1G CACNG7 CADM2 CADM4 CALB1 CALM1 CALR CALU CAMK2D CAMK2N1 CANT1 CANX CAP1 CAPN10 CAPN2 CAPN5 CAPNS1 CAPZA1 CASC3 CASP2 CASZ1 CAT CBFB CBL CBLB CBLL1 CBR3 CBX3 CBX4 CBX6 CBY1 CCAR2 CCBE1 CCDC12 CCDC124 CCDC160 CCDC167 CCDC174 CCDC180 CCDC25 CCDC40 CCDC47 CCDC59 CCDC80 CCDC82 CCDC85C CCDC91 CCDC97 CCL2 CCN2 CCND2 CCNK CCSER2 CCT7 CD276 CD2BP2 CD4 CD58 CD81 CD83 CD99 CD99L2 CDC25A CDC37 CDC42 CDC42BPA CDC42EP5 CDC5L CDH11 CDH4 CDH7 CDHR3 CDK16 CDK2AP1 CDK6 CDKL5 CDKN1B CDON CDR2 CDT1 CDV3 CDYL CEBPG CEBPZ CELF1 CELF2 CENPL CENPVL3 CEP112 CEP170 CEP20 CEP85L CER1 CERCAM CERS1 CERS6 CES2 CETN3 CFAP144 CFAP221 CFAP276 CFAP300 CFAP46 CFAP92 CFL1 CFL2 CGGBP1 CHAF1B CHD8 CHERP CHGA CHKA CHMP4A CHMP4B CHMP6 CHN1 CHPF2 CHST10 CHST12 CHST15 CHST3 CHST7 CHSY1 CHSY3 CHTOP CIAO1 CIPC CISD3 CIZ1 CKAP2L CKAP4 CKLF CLEC1A CLK3 CLMP CLPB CLPTM1 CLPTM1L CLPX CLTC CLTCL1 CLYBL CMAS CMKLR1 CMTM1 CMTM3 CNIH3 CNMD CNOT10 CNOT3 CNP CNPPD1 CNPY1 CNPY3 CNRIP1 CNTFR CNTN1 CNTN4 COBLL1 COG4 COL12A1 COL23A1 COL26A1 COL6A1 COL6A2 COL6A3 COLEC12 COPA COPB2 COPG1 COPG2 COPS5 COPS7A CORO1C CORO2B COTL1 COX17 COX20 COX5A CP CPEB4 CPED1 CPLX1 CPNE2 CPSF2 CPSF7 CPXM1 CRAT CREB3L2 CRELD2 CRISPLD1 CRK CRPPA CRTAP CRTC3 CRYM CS CSGALNACT2 CSMD2 CSNK1D CSNK2B CSPG4 CSRNP2 CSTF2T CTBP2 CTDNEP1 CTDSP2 CTIF CTNNA2 CTNND1 CTNND2 CTNS CTRL CTSA CTSK CTSO CUL5 CWC15 CX3CL1 CXXC1 CXorf38 CYP1B1 CYP24A1 CYP27A1 CYP4V2 CYTH1 CYTH3 CYTL1 DAB1 DAB2 DACT3 DAD1 DAP DAP3 DAPK1 DBN1 DBNDD1 DBNL DCAF1 DCAF11 DCAF12L2 DCAF13 DCAF7 DCAKD DCBLD1 DCHS1 DCLK2 DCN DCP1A DCTD DCTN2 DCTN5 DCTN6 DDAH1 DDB1 DDOST DDR2 DDX1 DDX10 DDX19A DDX21 DDX3X DDX56 DECR1 DEGS1 DEK DENND2B DENR DGCR6L DGKB DGKZ DHPS DHRS11 DHRS4 DHRS4L2 DHTKD1 DHX29 DHX37 DHX8 DIAPH1 DICER1 DIP2C DIS3 DISC1 DISP1 DISP2 DLC1 DLGAP3 DLX1 DLX2 DNAJA1 DNAJB11 DNAJB12 DNAJB6 DNAJC13 DNAJC14 DNAJC17 DNAJC21 DNAJC3 DNAJC5 DNAJC7 DNER DNM3 DNMT1 DNTTIP1 DOCK1 DOCK5 DOCK9 DOK3 DOK5 DPH1 DPH3 DPM1 DPP9 DPY19L1 DR1 DRAP1 DROSHA DRP2 DSCAML1 DSE DSEL DSN1 DTD2 DTX4 DUS3L DUSP7 DYNLT3 DYRK2 E2F6 EBF1 EBF4 ECD ECPAS ECRG4 EDN3 EDNRA EEF1AKMT1 EEF1E1 EEF2KMT EEFSEC EFCC1 EFHD2 EFNB2 EFNB3 EFR3A EFTUD2 EGFR EHD4 EID1 EIF1 EIF1AD EIF2A EIF2AK2 EIF2B3 EIF2D EIF2S1 EIF3B EIF3C EIF3J EIF4A3 EIF4G1 EIF4G2 EIF5 ELAC1 ELAVL1 ELF1 ELK3 ELL ELMO2 ELOA ELOC ELOVL4 EMC7 EME2 EN1 EN2 ENDOD1 ENKUR ENOPH1 ENOX2 ENPP1 ENPP2 ENTPD6 EOLA1 EP400 EPB41L1 EPB41L2 EPB41L3 EPB41L4A EPB41L4B EPC1 EPHA3 EPM2AIP1 EPN2 EPOP EPS15L1 EPS8 ERBB4 ERCC3 ERGIC1 ERGIC2 ERLIN1 ERMP1 ERO1B ERRFI1 ESD ESPN ESS2 ETFB ETFDH ETNK2 ETV6 EVA1B EVC EVI5 EWSR1 EXOC2 EXOC3 EXOC7 EXOSC4 EXOSC6 EXT2 EYA1 FADS2 FAF2 FAHD2A FAM114A2 FAM120A FAM133B FAM167A FAM168B FAM171B FAM177A1 FAM184A FAM193A FAM20B FAM219A FAM3A FAM3C FAM89A FAP FARSA FAS FAT1 FAT4 FBLL1 FBLN2 FBRS FBXL18 FBXO45 FBXO9 FBXW5 FCHSD2 FDFT1 FEM1A FEM1B FER FERMT2 FEZ1 FGD5 FGFR1 FGFR1OP2 FGFR2 FGFR3 FIGNL1 FKBP14 FLI1 FLOT2 FMOD FN3KRP FNBP1 FNDC3B FOXB1 FOXC1 FOXF2 FOXJ1 FOXO1 FRAT2 FREM1 FREM2 FRMD6 FRMPD3 FRS2 FRZB FSCN1 FTH1 FTO FUBP1 FUBP3 FUT4 FXR2 FYN FZD10 FZD7 FZR1 GAL3ST4 GALK1 GALNT10 GALNT2 GALNT4 GALT GANAB GART GAS2 GASK1B GATAD2A GBA1 GBE1 GBF1 GBX2 GDAP1 GDF10 GDPGP1 GGA3 GIPC1 GIT1 GLCE GLE1 GLG1 GLI2 GLRX2 GLYR1 GMEB1 GMPS GNA12 GNA13 GNAI1 GNAI3 GNAQ GNB2 GNB4 GNG12 GNG2 GNG7 GNL1 GNS GOLGA5 GOLM2 GOLT1B GORASP1 GOSR1 GOSR2 GOT1 GPATCH1 GPATCH11 GPATCH3 GPATCH4 GPC1 GPC4 GPHRA GPM6B GPR137B GPR153 GPRC5B GPSM2 GPSM3 GPX7 GRIA2 GRIA4 GRID1 GRIK1 GRK2 GRM3 GRSF1 GRWD1 GSK3A GSN GSPT1 GSTO1 GTF2A1 GTF2H1 GTF2H2 GTF3C1 GTPBP1 GTPBP4 GTPBP6 GUCD1 GYG1 GYPC GYS1 H1-2 H2BC3 H2BW2 HARS1 HAS2 HAUS7 HCFC1 HCRTR2 HDAC2 HDX HEATR3 HEG1 HENMT1 HERC2 HES3 HEXA HEY2 HGD HGH1 HIP1 HIPK2 HIPK3 HK1 HLTF HM13 HMCN1 HMGA2 HMGB1 HMGXB4 HNRNPDL HNRNPK HNRNPR HNRNPUL1 HPCAL1 HRAS HS3ST3B1 HSD17B4 HSDL2 HSP90AB1 HSP90B1 HSPA12B HSPA1B HSPA4 HSPA5 HSPA8 HSPA9 HSPD1 HSPE1-MOB4 HSPH1 HYI HYPK IAH1 IBTK ID1 ID2 ID3 IDE IER2 IER5 IER5L IFI44 IFI44L IFIT5 IFITM1 IFNGR1 IGDCC3 IGF1R IGF2BP3 IGFBP6 IGFBPL1 IGSF11 IK IKBKE IKZF1 IL1RAP IL6ST ILK IMMT INAFM2 ING1 INKA1 INPP1 INPP4B INTS5 IPO11 IPO13 IPO7 IQCE IQGAP1 IQGAP2 IQSEC1 IQSEC2 IREB2 IRF2BPL IRS1 IRX1 IRX2 IRX3 IRX5 ISG20L2 ISLR ITFG1 ITGA11 ITGA9 ITM2A ITM2C ITPK1 ITPR2 ITPR3 ITPRIP IVD JADE3 JAK1 JAM2 JAM3 JARID2 JAZF1 JCAD KANK2 KANK4 KARS1 KAT5 KATNA1 KAZN KCNA2 KCNA3 KCNG1 KCNK2 KCNK5 KCTD10 KCTD11 KCTD12 KCTD15 KCTD2 KCTD20 KDELR2 KDM1B KDM5A KHDRBS3 KHSRP KIAA2013 KIDINS220 KIF26B KIF2A KIF3B KIF4A KIF5A KIFAP3 KIFC1 KIFC3 KLC1 KLF12 KLF2 KLF3 KLF6 KLHDC10 KLHL15 KLHL25 KLHL29 KLHL42 KLHL7 KLHL9 KLRD1 KMT2C KMT5A KMT5B KNOP1 KPNA1 KPNA3 KPNA6 KPNB1 KREMEN1 KRR1 KSR1 L3MBTL2 LAMA1 LAMA2 LAMA4 LAMB1 LAMB2 LAMC1 LAMC3 LAMTOR5 LANCL2 LARP1B LARP4B LASP1 LATS1 LDLR LDLRAP1 LEMD2 LEMD3 LETM2 LHFPL6 LIFR LIG1 LIMA1 LIMCH1 LIMD1 LIN7A LINC02798 LINGO1 LIPA LIPG LITAF LMF1 LMF2 LMNB2 LMO7 LMTK2 LNPEP LNPK LPAR1 LPCAT1 LPIN2 LRCH1 LRCH3 LRFN4 LRP3 LRP4 LRP8 LRRC10B LRRC17 LRRC3 LRRC47 LRRC4B LRRC4C LRRC55 LRRC59 LRRC8A LRRCC1 LRRFIP1 LRRTM1 LRWD1 LSAMP LSM11 LSM14A LTBP3 LTN1 LTV1 LUM LYAR LYPD6 LYRM2 LYZ MACIR MACROD2 MACROH2A1 MAD1L1 MADD MAF MAFF MAGED4B MAGOHB MALT1 MAML2 MAML3 MAMLD1 MAN2A2 MAN2B2 MAP1S MAP2 MAP3K20 MAP3K8 MAP4 MAP7 MAP7D3 MAPK10 MAPK9 MAPKBP1 MAPRE1 MARCHF3 MARCHF6 MARCHF8 MARCKS MARK2 MARS2 MARVELD1 MATN2 MAX MAZ MBD1 MBD6 MBLAC2 MBTPS1 MCEE MCF2L2 MCM2 MDC1 MDFI MDGA2 MEAK7 MED1 MED12 MED13 MED13L MED17 MED22 MED27 MEGF10 MEGF9 MEIS3 MEOX2 MESD METRNL METTL16 MEX3B MEX3C MFHAS1 MFN2 MFSD1 MGAT1 MGP MIA MIA3 MID1 MID1IP1 MID2 MIEF1 MINDY3 MIOS MLC1 MLEC MLH1 MLH3 MLX MLYCD MMAA MMACHC MMP16 MMP2 MMP25 MMUT MNT MON1A MON1B MORF4L1 MORF4L2 MOSPD1 MOXD1 MPC1 MPHOSPH6 MRFAP1 MRGBP MRM2 MROH1 MRPL35 MRPL39 MRPS14 MRPS17 MRPS35 MRPS6 MSANTD3 MSH5 MSH6 MSL3 MSN MSRA MSRB2 MSX1 MSX2 MT-CYB MT-ND5 MT2A MTARC2 MTCL1 MTDH MTMR1 MTMR2 MTPN MTRES1 MTREX MTSS1 MTTP MTUS1 MUC12 MVB12B MVK MXD3 MYCBP2 MYCL MYDGF MYH3 MYL12A MYLIP MYO9A MYORG NAA25 NAA60 NAB2 NABP1 NABP2 NACC2 NAGK NAGPA NAP1L4 NAPRT NARS1 NAV2 NBN NCALD NCAM1 NCAM2 NCBP1 NCBP2 NCKAP5 NCLN NCOA5 NCOA6 NDE1 NDRG2 NDRG3 NDST3 NDUFA8 NDUFB10 NDUFS2 NDUFS4 NDUFV1 NDUFV2 NDUFV3 NECAB2 NEDD9 NELFA NELFCD NELFE NET1 NF2 NFATC1 NFE2L1 NFIA NFIB NFIC NFIX NFYA NGFR NHS NHSL1 NHSL2 NID2 NINJ1 NIP7 NIPAL2 NISCH NKD1 NMB NME1-NME2 NMT1 NNAT NOC2L NOC3L NOL10 NOLC1 NOMO1 NOMO3 NOP14 NOP16 NOP58 NOS1AP NOTCH2NLC NOVA1 NPAS3 NPIPA9 NR2F1 NR2F2 NR3C1 NRBP2 NRDE2 NRF1 NRGN NRP2 NRSN2 NRXN1 NSD1 NSFL1C NSUN2 NSUN3 NSUN4 NT5E NTAN1 NUBP1 NUBP2 NUDCD3 NUDT12 NUDT21 NUDT3 NUFIP2 NUP188 NUP214 NUP43 NUP50 NUP62 NUP88 NXN OAF ODAD2 ODF2 OGDH OGFR OLFM1 OLFML1 OLFML2A OLFML3 OLIG1 OLIG2 OLIG3 ONECUT1 OPA3 OPRK1 ORAI1 OS9 OSBPL3 OSGIN2 OSTF1 OTUB2 OTUD1 OVCA2 P3H4 P4HA1 P4HB PABIR1 PABPC4L PABPC5 PACS1 PACSIN2 PAK1 PAK1IP1 PALM2AKAP2 PANK1 PANK4 PANX1 PAQR4 PAQR7 PATL1 PAX5 PAX8 PAXIP1 PBRM1 PBX1 PBX3 PBX4 PCBP1 PCDH1 PCDH10 PCDH11X PCDH15 PCDH18 PCDH19 PCDH8 PCDH9 PCDHB11 PCDHB13 PCDHB14 PCDHB15 PCDHB16 PCDHB5 PCDHGA9 PCDHGB1 PCDHGB6 PCDHGC3 PCDHGC4 PCM1 PCMT1 PCYT1A PCYT1B PDAP1 PDCL PDE1A PDE3A PDE4B PDGFC PDHA1 PDIA3 PDIA4 PDIA5 PDIA6 PDK3 PDLIM5 PDPN PDS5B PDSS2 PDZD2 PDZD8 PDZRN3 PEAR1 PEDS1 PELI1 PELP1 PES1 PEX11B PEX3 PFAS PFDN6 PFKFB3 PGBD5 PGCKA1 PHACTR4 PHC3 PHF12 PHF2 PHF20L1 PHF21A PHF21B PHF8 PHLDA1 PHLDB2 PHLPP1 PI15 PI4KA PICALM PIGT PIGX PIK3C2B PIK3CB PIK3R2 PIM3 PIN1 PIP4K2B PIP5K1B PIPOX PIR PITPNA PITPNB PJA2 PKD1 PKDCC PKM PKNOX2 PLA2G7 PLAGL1 PLAT PLAUR PLCB1 PLCB2 PLD1 PLD5 PLEKHF2 PLEKHH3 PLEKHJ1 PLEKHM1 PLOD1 PLOD2 PLPP2 PLPPR1 PLRG1 PLTP PLXNA2 PLXNB2 PLXNC1 PMAIP1 PML PMM1 PMP22 PMS2 PNMA2 POC5 PODXL PODXL2 POFUT4 POGLUT3 POLA1 POLDIP2 POLDIP3 POLH POLK POLR1B POLR1G POLR1H POLR2A POLR2B POLR2E POLR2J3 POLR3A POLR3B POLR3D POLR3G POM121 POM121C POMP PON2 POR POU3F2 POU3F3 POU3F4 PPAN PPARD PPFIA2 PPFIBP2 PPHLN1 PPIB PPIC PPIL2 PPM1A PPM1B PPM1F PPP1R12B PPP1R15A PPP1R15B PPP1R16A PPP1R16B PPP1R3F PPP1R7 PPP1R8 PPP1R9B PPP2R1A PPP2R2D PPP2R5D PPP3R1 PPP4R1 PPP6R2 PPT2 PQBP1 PRC1 PRDM10 PRDM11 PRDM2 PREB PREP PREX1 PRKACA PRKAG1 PRKAR1A PRKCA PRKCD PRKD3 PRKG1 PRMT2 PRMT6 PRMT8 PRNP PROCR PRPF18 PRPF19 PRPF4 PRPF8 PRPSAP1 PRR11 PRR16 PRR4 PRRC2A PRRC2C PRRX1 PSD3 PSMA1 PSMA3 PSMC1 PSMC3 PSMC3IP PSMC5 PSMC6 PSMD1 PSMD12 PSMD13 PSMD3 PSMD4 PSMD6 PSMD8 PSMD9 PSME3IP1 PSME4 PTCH1 PTEN PTGS2 PTN PTOV1 PTPA PTPN11 PTPN2 PTPN9 PTPRA PTPRD PTPRG PTX3 PUM3 PURA PWWP3A PXDC1 PXK PXMP2 PYROXD1 QKI QSOX2 R3HCC1 RAB14 RAB15 RAB18 RAB1A RAB21 RAB35 RAB39A RAB3IL1 RAB6A RAB7A RABEP1 RABEPK RABL3 RAC1 RALB RALGAPB RALYL RANBP10 RANBP3 RANBP9 RAP1A RAP1GDS1 RAP2C RAPGEF1 RAPGEF5 RAPH1 RARG RARRES2 RASA1 RASA3 RASA4B RASAL2 RASSF2 RASSF3 RASSF8 RB1 RBCK1 RBM22 RBM26 RBM3 RBM33 RBM39 RBM8A RBMS3 RBMXL1 RBP4 RBPMS2 RBSN RCC2 RCL1 RDH10 RELL1 REPS1 REPS2 RER1 RETREG2 REV1 REXO1 REXO5 RFC1 RFLNB RFTN2 RFX4 RGCC RGL1 RGL2 RGP1 RGS20 RGS3 RHOA RHOB RHOBTB3 RHOJ RIBC2 RIMBP2 RIN3 RIOK1 RIPK1 RIPOR2 RLIM RMDN3 RND1 RNF126 RNF138 RNF150 RNF185 RNF216 RNF217 RNF24 RNF41 RNF43 RNFT1 ROBO1 ROR2 RPL17-C18orf32 RPL7L1 RPN1 RPRM RPS6KA5 RPS6KB1 RPS6KC1 RPTOR RPUSD1 RRAGA RRP36 RRP7A RRP8 RRP9 RSAD1 RSPRY1 RTF2 RTL5 RTL8B RTL8C RTN4RL1 RUVBL1 RUVBL2 RWDD1 S100B S1PR3 SACM1L SACS SAMD1 SAMD4B SAMD8 SAP30L SARS1 SASH1 SAT1 SATB2 SBDS SC5D SCARF2 SCFD1 SCFD2 SCG3 SCML1 SCN1A SCN3A SCRN1 SCYL1 SDC3 SDCCAG8 SDE2 SDF2L1 SDK1 SEC11C SEC14L1 SEC16A SEC24A SEC24D SEC31A SEC61A1 SEC61A2 SEC61G SECISBP2 SEL1L SELENON SELENOS SEMA3A SEMA3D SEMA5A SEMA5B SEPHS1 SEPTIN11 SEPTIN2 SEPTIN5 SEPTIN6 SEPTIN7 SEPTIN9 SERBP1 SERPINB6 SERPINH1 SERTAD2 SERTAD4 SET SETBP1 SETMAR SF3A2 SF3A3 SF3B2 SF3B4 SFPQ SFSWAP SFT2D1 SFXN5 SGCD SGCE SGPP2 SH2B1 SH2B2 SH3BGRL SH3BGRL3 SH3BP2 SH3BP5 SH3BP5L SH3D19 SH3GLB1 SH3KBP1 SH3PXD2B SH3RF3 SHC3 SHCBP1 SHOX2 SHROOM2 SHROOM4 SIAE SIK1 SIN3A SIN3B SIPA1L2 SIRPA SIRT3 SIX5 SKA1 SKA2 SKIC8 SKIDA1 SLC12A2 SLC16A1 SLC1A3 SLC22A23 SLC23A2 SLC25A11 SLC25A15 SLC25A25 SLC25A44 SLC25A5 SLC25A53 SLC25A6 SLC27A4 SLC2A10 SLC30A4 SLC35B1 SLC35B3 SLC35C1 SLC35D1 SLC35E3 SLC35F1 SLC35F6 SLC35G2 SLC38A12 SLC38A5 SLC39A3 SLC39A5 SLC43A1 SLC44A1 SLC45A4 SLC4A2 SLC4A4 SLC71A2 SLC7A8 SLCO4A1 SLF2 SLFNL1 SLITRK3 SMARCA1 SMARCA2 SMARCE1 SMC2 SMIM12 SMNDC1 SMOX SMPD1 SMPD3 SNAI2 SNAPC5 SNCA SND1 SNRNP200 SNRNP25 SNRPB2 SNRPD1 SNTA1 SNTG1 SNUPN SNW1 SNX27 SNX3 SNX4 SNX8 SOBP SOCS2 SORBS1 SOSTDC1 SOWAHC SOX12 SOX13 SOX6 SOX8 SOX9 SPARCL1 SPATS2L SPCS3 SPHK1 SPIN4 SPINDOC SPIRE1 SPOP SPOUT1 SPRED1 SPRED2 SPRING1 SPRY2 SPRY4 SPSB4 SPTAN1 SQLE SRCAP SREBF2 SRF SRGAP1 SRGAP2 SRGAP2C SRP54 SRP68 SRPK2 SRRT SSBP4 SSR1 SSR3 SSRP1 ST13 ST3GAL4 ST6GALNAC3 ST6GALNAC5 ST7 ST8SIA4 STAM2 STARD8 STAT3 STEAP1B STIL STIM2 STING1 STIP1 STK35 STK39 STMN3 STON2 STOX2 STRN4 STT3A STUB1 STX10 STX12 STXBP5L SUB1 SUCLG1 SUGT1 SULF2 SUN1 SUN2 SUPT16H SUPT20H SURF4 SVEP1 SYAP1 SYBU SYMPK SYNCRIP SYNE1 SYNJ1 SYNPO SYNRG SYVN1 SZRD1 TAB3 TACC1 TACC2 TAF12 TAF2 TAF3 TAF4 TAF5L TAMALIN TANC1 TANC2 TANGO2 TAOK3 TARDBP TARS1 TASOR2 TBC1D10A TBC1D10C TBC1D24 TBC1D9B TBL3 TBX1 TBX15 TBX2 TCEA1 TCEAL3 TCEANC TCF12 TCF19 TCF25 TCF7L2 TCP11L1 TDRD3 TELO2 TENT4A TENT5A TES TESMIN TET3 TEX2 TEX264 TFAP2B TFE3 TFIP11 TGFB1I1 TGFBI TGFBR1 TGFBR2 TGOLN2 THAP1 THAP4 THG1L THRAP3 THSD7A THUMPD1 THY1 TIAL1 TIGD6 TIGD7 TIMELESS TIMM21 TIMM8B TIMP2 TIMP3 TIPIN TIRAP TK2 TLE2 TLE5 TLN1 TLN2 TM2D3 TM4SF18 TM4SF19 TMBIM4 TMC6 TMEM117 TMEM119 TMEM126A TMEM127 TMEM131L TMEM132B TMEM132C TMEM158 TMEM17 TMEM18 TMEM185B TMEM198 TMEM200C TMEM201 TMEM214 TMEM229A TMEM250 TMEM263 TMEM268 TMEM37 TMEM39B TMEM43 TMEM47 TMEM70 TMEM94 TMOD3 TMPO TMSB4X TMT1A TMTC2 TMX2 TMX4 TNC TNFRSF11B TNFRSF19 TNFRSF1A TNFRSF21 TNIK TNS1 TNS2 TOLLIP TOMM40 TOMM40L TOPBP1 TOX TOX2 TP53RK TPD52L1 TPM3 TPM4 TRA2A TRAF3IP2 TRAF4 TRAF5 TRAFD1 TRAM2 TRAPPC11 TRAPPC12 TRERF1 TRIB2 TRIL TRIM2 TRIM27 TRIM28 TRIM41 TRIM9 TRIP12 TRMO TRMT1L TRMT6 TRMT61A TRNP1 TRPS1 TRRAP TSC22D2 TSHZ3 TSLIG3C TSN TSNAX TSPAN11 TSPAN14 TSSC4 TTC21B TTC38 TTL TTLL4 TTYH3 TUBB2A TUBB2B TUBB6 TUBGCP2 TUBGCP3 TUNAR TWIST1 TWSG1 TXNDC9 TYSND1 TYW1 TYW1B UBA2 UBALD1 UBAP1 UBAP2L UBASH3B UBE2A UBE2E3 UBE2K UBE2L3 UBE2Q2 UBE2R2 UBE3B UBE3C UBE4A UBP1 UBTF UBXN2A UCHL5 UCK1 UFD1 UFM1 UFSP2 UGGT1 ULK2 UNC13A UNC5C UNC80 URGCP USB1 USF2 USF3 USP1 USP10 USP11 USP13 USP14 USP15 USP16 USP22 USP32 USP36 USP38 USP45 USP6NL USP7 USP9X UTP11 UTP14A UTP23 UXS1 VARS1 VBP1 VCAM1 VCAN VCL VCP VDAC1 VDAC3 VEZT VLDLR VMA12 VMP1 VPS16 VPS26C VPS29 VPS35L VPS37C VPS41 VPS45 VPS4A VPS50 VPS51 VSTM2L VSTM4 VTI1B VWA1 WAPL WARS2 WASHC2C WBP11 WDR1 WDR20 WDR33 WDR44 WDR46 WDR55 WDR5B WDR82 WIPF1 WIZ WLS WNT3 WNT5A WNT9B WRNIP1 WSCD1 WSCD2 WWC2 WWC3 WWP2 WWTR1 XAB2 XPA XPNPEP1 XPO4 XRRA1 XXYLT1 XYLB XYLT1 YAP1 YARS1 YES1 YIPF4 YIPF5 YJU2 YKT6 YTHDF1 YWHAB YWHAG YWHAH YY1AP1 YY2 ZBED1 ZBED4 ZBTB1 ZBTB11 ZBTB12 ZBTB34 ZBTB48 ZC3H14 ZC3H15 ZC3H3 ZCCHC2 ZCCHC24 ZCCHC3 ZCWPW1 ZDHHC2 ZDHHC3 ZDHHC5 ZDHHC8 ZEB2 ZFP3 ZFP36 ZFP36L2 ZFP69B ZFPM2 ZFR ZFX ZFYVE16 ZFYVE21 ZHX2 ZHX3 ZIC2 ZIC5 ZKSCAN1 ZMAT2 ZMAT4 ZMIZ1 ZMYM6 ZMYND11 ZMYND8 ZNF106 ZNF136 ZNF146 ZNF17 ZNF175 ZNF202 ZNF213 ZNF22 ZNF226 ZNF25 ZNF256 ZNF275 ZNF282 ZNF300 ZNF302 ZNF304 ZNF318 ZNF320 ZNF329 ZNF333 ZNF346 ZNF354A ZNF367 ZNF410 ZNF415 ZNF423 ZNF426 ZNF428 ZNF436 ZNF438 ZNF44 ZNF442 ZNF507 ZNF524 ZNF536 ZNF546 ZNF587 ZNF592 ZNF596 ZNF598 ZNF611 ZNF622 ZNF624 ZNF625 ZNF658 ZNF677 ZNF678 ZNF684 ZNF687 ZNF699 ZNF709 ZNF710 ZNF768 ZNF772 ZNF777 ZNF791 ZNF800 ZNF827 ZNF830 ZNF85 ZNF853 ZNF862 ZNF880 ZNRD2 ZNRF3 ZSCAN2 ZSCAN25 ZSWIM6 ZSWIM8 ZXDC ZYX ZZEF1
Column: 13578_2025_1443_MOESM9_ESM.xlsx-HD-NSCs-Unnamed_1

Genes (777): A4GALT ABCA7 ABCB9 ABHD15 ACOT2 ACSBG1 ACSS1 ACTA2 ACTG1 ACVRL1 ADAMTS14 ADAMTS9 ADAMTSL1 ADCY1 ADCY8 ADGRA1 AHNAK2 AJAP1 AKT1S1 ALDH1A3 ALK ALX4 AMIGO2 ANO1 ANXA2 ANXA6 AOPEP AP1S1 APCDD1L APOBEC3C APOBEC3D APOL2 APOL4 AQP1 ARF5 ARHGAP4 ARHGDIA ARHGEF28 ARID5A ARNT2 ARRDC2 ART3 ASGR1 ASS1 ATG9A ATL3 ATOH8 ATP10D ATP1A2 ATP2B4 ATXN1 AVL9 B3GAT1 B3GNT9 B4GALNT3 BACC1 BACE2 BAD BAG3 BAX BCAR3 BCL3 BCL6 BCL9L BHLHE40 BLOC1S3 BLVRB BMERB1 BMP2 BOLA1 BTN3A2 BTN3A3 C11orf96 C1QTNF1 C1QTNF6 C1R C1orf226 C4A C8orf34 CABIN1 CACNB2 CACNG4 CACNG7 CALB2 CAMK1 CAMK2D CAPN5 CARD19 CASP4 CASQ1 CASTOR1 CAV1 CAVIN2 CBR3 CBX6 CCDC106 CCDC180 CCDC28B CCPG1 CD276 CD44 CD59 CD63 CD81 CD99 CDCP1 CDH13 CDH3 CDH4 CDHR3 CDKN2A CEACAM1 CEACAM19 CEBPB CEMIP CERS1 CFAP410 CFL1 CHPF CHRD CHRNA9 CHST11 CHST15 CHST2 CHST3 CHST7 CHSY3 CIART CIB1 CLCN4 CLCN7 CLMP CLPTM1 CLTA CLTB CMIP CMKLR1 CNIH3 CNN2 CNP COG6 COL10A1 COL21A1 COL9A3 COLGALT1 COPRS COPZ2 CORO2B CORO7 COTL1 CRAT CREB3 CRHBP CRYAB CRYL1 CRYM CSF1 CSGALNACT1 CSMD2 CTDSP1 CTHRC1 CTNND1 CTSD CTSS CX3CL1 CYB5R1 CYB5R3 CYP1B1 CYP27A1 CYP27C1 CYS1 CYTH3 DACT2 DAG1 DAGLA DCAF12L2 DCAF4 DDT DDX39B DDX41 DFFB DGAT1 DIRAS3 DKK3 DNAJB4 DOLK DOP1B DPP7 DRC4 DTX1 DUOX1 DUSP10 ECM1 EDARADD EDEM2 EFCC1 EFEMP2 EHD4 ELK1 EMC10 EMP1 EMP3 ENDOG ENTPD6 ENTREP1 EPAS1 EPB41L3 EPCIP EPHB1 EPHB3 EPHB6 EPHX1 ERF ESYT3 ETNK2 EVA1A EXTL3 F2RL1 F8A3 FAAP24 FAM120A FAM156A FAM234A FAM43A FAM53C FAXDC2 FBLIM1 FBLN2 FBLN5 FBXL8 FBXO41 FCGRT FGFR1 FGFR2 FHIT FHL2 FKBP9 FLCN FLI1 FLT1 FLT3LG FMN1 FOSL2 FOXS1 FRMD3 FRMD4A FRMD5 FRMD6 FRMPD3 FRY FST FTL FXYD7 FYN FZD9 G0S2 G6PD GALNT17 GALNT5 GAREM2 GAS2L1 GAS7 GATA3 GBA1 GCHFR GDF15 GEM GLI1 GLIS3 GLMP GMDS GMPR GNAO1 GNAS GNPTG GPD1L GPR162 GPR39 GRID1 GRID2 GRIK1 GRIN2B GRK4 GRN GSDME GSN GUCD1 HAGH HAPLN3 HAS3 HCFC1R1 HELZ2 HERC3 HFE HLA-A HLA-B HLX HMG20B HMGCL HOXB2 HOXB3 HOXB4 HOXB5 HPS1 HRCT1 HS3ST4 HSD17B2 HSPB6 ICAM1 ICOSLG ID3 IFFO2 IFI27L2 IFI35 IFI6 IFITM3 IFNGR2 IGSF22 IL17RC IL1RAP IL6R INSYN2A IRAG1 IRAK2 IRF2 IRX1 IRX5 ISG15 ISLR ITGA10 ITGA2 ITGA9 ITGB5 ITPK1 ITPR3 JADE2 JAK3 JUNB KAZALD1 KCND3 KCNMA1 KDR KISS1 KLF2 KLF4 KLHDC8A KLHL22 KLHL29 KLHL7 KREMEN1 KRT17 LAMA4 LAMB3 LAMTOR4 LARGE1 LARP6 LAT2 LCAT LDLRAD4 LGALS1 LGALS3BP LGI4 LHFPL6 LIF LMF1 LMO1 LOC102724428 LOC124903372 LOC400499 LOC728743 LPP LRFN5 LRIG1 LRP10 LRP4 LRRC10B LRRC15 LRRC3 LRRC32 LRRC41 LRRC75A LRRC8A LRRN2 LRRN4CL LSP1 LYPD1 MAF MAMLD1 MAN1C1 MAN2A2 MAN2B2 MAP1LC3A MAP2K3 MAPKAP1 MAPKAPK2 MARVELD1 MARVELD3 MATN2 MCC MCTP2 MED18 MEGF10 MEIS3 METRN MFAP4 MGAT4B MLEC MMP1 MMP19 MMP2 MOSPD3 MPP4 MPPE1 MSC MSX1 MT2A MXD3 MXD4 MXRA7 MYD88 MYH11 MYO5B MYOM1 NACC2 NAV2 NECAP2 NEFL NEIL2 NEK6 NFATC1 NFIB NFIX NFKBIA NGEF NIBAN1 NICOL1 NID1 NKX2-1 NLGN2 NLRC5 NME3 NOS1AP NOSIP NPAS2 NPTX2 NRG1 NRG2 NRGN NRIP3 NRP1 NRP2 NTN1 NTRK2 NTRK3 NUDT1 NUDT22 NUTM2G OAS3 OLFM2 OLFML2A OSGIN1 P3H1 P4HA2 PAQR4 PARP12 PARP14 PCDH11Y PCDH8 PCDHAC2 PCED1B PCOLCE PDGFRA PDIA5 PDLIM4 PDP1 PDPR PDZRN3 PECAM1 PEX5L PFKFB3 PGAP6 PGCKA1 PHF23 PI4K2A PI4KA PID1 PIK3CD PIK3IP1 PLA2G15 PLA2G6 PLAAT3 PLAT PLCD3 PLCD4 PLCE1 PLEKHA2 PLEKHB1 PLEKHF1 PLK1 PLLP PLOD1 PLP2 PLXNA2 PLXNB3 PML PMM1 PNMA2 PNOC PNPO POLR2J2 POR POSTN PPIC PPP1R14B PPP1R3B PRDM1 PREX1 PRKCA PRKCE PROCR PSAP PSMB8 PSRC1 PTH1R PTHLH PTPRN2 PXN PYCARD RAB29 RAB34 RAB3IL1 RAB43 RAB7B RAPGEF3 RARA RARRES2 RASGRF2 RASSF10 RASSF4 RBM47 RELA RENBP RETREG2 RETSAT RFXANK RGL2 RGS20 RHOC RHOJ RIN2 RIN3 RNASET2 RNF10 RNF25 RNPEPL1 RPN1 RPP25 RPRML RREB1 RTN4RL2 RUNX1 RYR3 S100A13 S100A16 S100A2 S100A4 S100A6 SALL1 SAMD1 SAMD4A SAMD9L SASH1 SCAMP4 SCARA3 SCARB1 SCARB2 SCUBE2 SDC3 SDK2 SELENOM SELENON SEMA4B SERPINB6 SERPINF1 SERTAD1 SETBP1 SETD1A SETD7 SEZ6 SFMBT2 SFXN3 SFXN5 SH3BP4 SH3KBP1 SH3RF1 SHC1 SHFL SHISA5 SHMT1 SIAH2 SIRT2 SLC12A8 SLC13A5 SLC14A2 SLC22A23 SLC31A1 SLC35B2 SLC35C1 SLC35F2 SLC35F6 SLC41A1 SLC43A2 SLC66A1 SLC8B1 SLCO2A1 SLFN5 SMAD6 SMAD9 SMOX SMPD1 SNED1 SNTG1 SNX21 SNX30 SNX8 SOCS3 SOX8 SP110 SPINT1 SPOCD1 SPON2 SPP1 SPR SPRY4 SQSTM1 SRPX2 SSPN STARD13 STARD3 STARD9 STAT2 STAT3 STAT5A STEAP2 STEAP3 STEAP4 STIM1 STING1 STK32B STMN3 SULF1 SUSD6 SYNDIG1 SYNE1 SYNM SYT1 SYT17 SZRD1 TACC1 TAMALIN TANC1 TAP1 TAP2 TBC1D17 TBX2 TCN2 TENM2 TEP1 TFAP2C TFE3 TFF3 TGFB3 TGFBI TGFBR2 THBS2 THRA THY1 TICAM1 TIMP1 TLCD1 TLE2 TLE5 TMBIM1 TMC8 TMEM101 TMEM115 TMEM127 TMEM132B TMEM138 TMEM158 TMEM161A TMEM18 TMEM200C TMEM266 TMEM63A TMEM63B TMEM81 TMEM86A TMPRSS5 TMSB10 TMT1A TMTC2 TNFAIP1 TNFAIP3 TNFRSF1A TNFRSF6B TNFSF12 TNFSF14 TOM1L2 TPGS1 TPP1 TPST2 TRAF3 TRAF7 TRAM2 TRANK1 TRAPPC10 TRERF1 TREX1 TRIM14 TRIM21 TRIM22 TRPV2 TSC22D4 TSKU TSPAN17 TSPAN9 TTC38 TTYH1 TUBB6 TYMP UAP1L1 UBFD1 UBL4A UBTD1 UNC93B1 USB1 USP18 VAMP1 VEGFC VGLL4 VIM VPS13D VPS37B VSNL1 VWCE WASHC2A WIPF1 WLS WNT5A WWP2 WWTR1 XAF1 YIPF3 YJU2B ZBTB3 ZBTB42 ZCCHC24 ZDHHC22 ZFAND2B ZFPM1 ZFPM2 ZMAT3 ZMIZ1 ZNF263 ZNF426 ZNF467 ZNF527 ZNF536 ZNF544 ZNF548 ZNF615 ZNF703 ZNF878 ZNFX1 ZNRF3 ZYX
Column: 13578_2025_1443_MOESM9_ESM.xlsx-KO-NSCs-KO-NSCs

Genes (798): A4GALT ABCA7 ABCB9 ABHD15 ACOT2 ACSBG1 ACSS1 ACTA2 ACTG1 ACVRL1 ADAMTS14 ADAMTS9 ADAMTSL1 ADCY1 ADCY8 ADGRA1 AJAP1 AKT1S1 ALDH1A3 ALK ALX4 AMIGO2 ANO1 ANXA2 ANXA6 AOPEP AP1S1 APCDD1L APOBEC3C APOBEC3D APOL2 APOL4 AQP1 ARF5 ARHGAP4 ARHGDIA ARHGEF26 ARHGEF28 ARID5A ARNT2 ARRDC2 ART3 ASGR1 ASS1 ATG9A ATL3 ATOH8 ATP10D ATP1A2 ATP2B4 ATXN1 AVL9 B2M B3GAT1 B3GNT9 B4GALNT3 BACC1 BACE2 BAD BAG3 BAX BCAR3 BCL3 BCL6 BCL7A BCL9L BHLHE40 BLOC1S3 BLVRB BMERB1 BMP2 BOLA1 BTN3A2 BTN3A3 C11orf96 C1QTNF1 C1QTNF6 C1R C1orf226 C4A C8orf34 CABIN1 CACNB2 CACNG4 CACNG7 CALB2 CAMK1 CAMK2D CAPN5 CARD19 CASP4 CASQ1 CASTOR1 CAV1 CAVIN2 CBR3 CBX6 CCDC106 CCDC180 CCDC28B CCPG1 CD276 CD44 CD59 CD63 CD81 CD99 CDC42EP5 CDCP1 CDH13 CDH3 CDH4 CDHR3 CDKN2A CEACAM1 CEACAM19 CEBPB CEMIP CERS1 CES1 CFAP410 CFL1 CHPF CHRD CHRNA9 CHST11 CHST15 CHST2 CHST3 CHST7 CHSY3 CIART CIB1 CLCN4 CLCN7 CLMP CLPTM1 CLTA CLTB CMIP CMKLR1 CNIH3 CNN2 CNP COG6 COL10A1 COL21A1 COL9A3 COLGALT1 COPRS COPZ2 CORO2B CORO7 COTL1 CRAT CREB3 CRHBP CRYAB CRYL1 CRYM CSF1 CSGALNACT1 CSMD2 CTDSP1 CTHRC1 CTNND1 CTSD CTSS CX3CL1 CYB5R1 CYB5R3 CYP1B1 CYP27A1 CYP27C1 CYS1 CYTH3 DACT2 DAG1 DAGLA DCAF12L2 DCAF4 DDT DDX39B DDX41 DFFB DGAT1 DHRS11 DIRAS3 DKK3 DNAJB4 DOLK DOP1B DPP7 DRC4 DTX1 DUOX1 DUSP10 ECM1 EDARADD EDEM2 EEF2K EFCC1 EFEMP2 EHD4 ELK1 EMC10 EMP1 EMP3 ENDOG ENTPD6 ENTREP1 EPAS1 EPB41L3 EPCIP EPHB1 EPHB3 EPHB6 EPHX1 ERF ESYT3 ETNK2 EVA1A EXTL3 F2RL1 F8A3 FAAP24 FAM120A FAM156A FAM234A FAM43A FAM53C FAXDC2 FBLIM1 FBLN2 FBLN5 FBXL8 FBXO41 FCGRT FGFR1 FGFR2 FHIT FHL2 FKBP9 FLCN FLI1 FLT1 FLT3LG FMN1 FOSL2 FOXS1 FRMD3 FRMD4A FRMD5 FRMD6 FRMPD3 FRY FST FTL FXYD7 FYN FZD9 G0S2 G6PD GALNT17 GALNT5 GAREM2 GAS2L1 GAS7 GATA3 GBA1 GCHFR GDF15 GEM GFUS GLI1 GLIS3 GLMP GMDS GMPR GNAO1 GNAS GNL1 GNPTG GPD1L GPR162 GPR39 GRID1 GRID2 GRIK1 GRIN2B GRK4 GRN GSDME GSN GUCD1 HAGH HAPLN3 HAS3 HCFC1R1 HELZ2 HERC3 HFE HIGD2AP2 HLA-A HLA-B HLA-C HLA-E HLX HMG20B HMGCL HOXB2 HOXB3 HOXB4 HOXB5 HPS1 HRCT1 HS3ST4 HSD17B2 HSPB6 ICAM1 ICOSLG ID3 IFFO2 IFI27 IFI27L2 IFI35 IFI6 IFITM3 IFNGR2 IGSF22 IL17RC IL1RAP IL6R INSYN2A IRAG1 IRAK2 IRF2 IRX1 IRX5 ISG15 ISLR ITGA10 ITGA2 ITGA9 ITGB5 ITPK1 ITPR3 JADE2 JAK3 JUNB KAZALD1 KCND3 KCNIP4 KCNMA1 KDR KISS1 KLF2 KLF4 KLHDC8A KLHL22 KLHL29 KLHL7 KREMEN1 KRT17 LAMA4 LAMB3 LAMTOR4 LARGE1 LARP6 LAT2 LCAT LDLRAD4 LGALS1 LGALS3BP LGI4 LHFPL6 LIF LMF1 LMO1 LPP LRFN5 LRIG1 LRP10 LRP4 LRRC10B LRRC15 LRRC3 LRRC32 LRRC41 LRRC75A LRRC8A LRRN2 LRRN4CL LSP1 LY6E LYPD1 MAF MAMLD1 MAN1C1 MAN2A2 MAN2B2 MAP1LC3A MAP2K3 MAPKAP1 MAPKAPK2 MARVELD1 MARVELD3 MATN2 MCC MCTP2 MED18 MEGF10 MEIS3 METRN MFAP4 MGAT4B MLEC MMP1 MMP19 MMP2 MOSPD3 MPP4 MPPE1 MSC MSX1 MT2A MXD3 MXD4 MXRA7 MYD88 MYH11 MYO5B MYOM1 NACC2 NAV2 NECAP2 NEFL NEIL2 NEK6 NFATC1 NFIB NFIX NFKBIA NGEF NIBAN1 NICOL1 NID1 NKX2-1 NLGN2 NLRC5 NME3 NOS1AP NOSIP NPAS2 NPTX2 NRG1 NRG2 NRGN NRIP3 NRP1 NRP2 NTN1 NTRK2 NTRK3 NUDT1 NUDT22 NUTM2G OAS3 OLFM2 OLFML2A OSGIN1 P3H1 P4HA2 PAQR4 PARP12 PARP14 PBX2 PCDH11Y PCDH8 PCDHAC2 PCED1B PCOLCE PDGFRA PDIA5 PDLIM4 PDP1 PDPR PDZRN3 PECAM1 PEX5L PFKFB3 PGAP6 PGCKA1 PHF23 PI4K2A PI4KA PID1 PIK3CD PIK3IP1 PLA2G15 PLA2G6 PLAAT3 PLAT PLCD3 PLCD4 PLCE1 PLEKHA2 PLEKHB1 PLEKHF1 PLK1 PLLP PLOD1 PLP2 PLXNA2 PLXNB3 PML PMM1 PNMA2 PNOC PNPO POLR2J2 POR POSTN POU5F1 PPIC PPP1R14B PPP1R3B PRDM1 PREX1 PRKCA PRKCE PROCR PSAP PSMB3 PSMB8 PSRC1 PTH1R PTHLH PTPRN2 PXN PYCARD RAB29 RAB34 RAB3IL1 RAB43 RAB7B RAPGEF3 RARA RARRES2 RASGRF2 RASSF10 RASSF4 RBM47 RELA RENBP RETREG2 RETSAT RFLNA RFXANK RGL2 RGS20 RHOC RHOJ RIN2 RIN3 RNASET2 RNF10 RNF25 RNPEPL1 RPN1 RPP25 RPRML RREB1 RTN4RL2 RUNX1 RYR3 S100A13 S100A16 S100A2 S100A4 S100A6 SALL1 SALL3 SAMD1 SAMD4A SAMD9L SASH1 SCAMP3 SCAMP4 SCARA3 SCARB1 SCARB2 SCUBE2 SDC3 SDK2 SELENOM SELENON SEMA4B SERF1B SERPINB6 SERPINF1 SERTAD1 SETBP1 SETD1A SETD7 SEZ6 SFMBT2 SFXN3 SFXN5 SH3BP4 SH3KBP1 SH3RF1 SHC1 SHFL SHISA5 SHMT1 SIAH2 SIRT2 SLC12A8 SLC13A5 SLC14A2 SLC22A23 SLC31A1 SLC35B2 SLC35C1 SLC35F2 SLC35F6 SLC41A1 SLC43A2 SLC66A1 SLC8B1 SLCO2A1 SLFN5 SMAD6 SMAD9 SMOX SMPD1 SNED1 SNTG1 SNX21 SNX30 SNX8 SOCS3 SOCS7 SOX8 SP110 SPINT1 SPOCD1 SPON2 SPP1 SPR SPRY4 SQSTM1 SRPX2 SSPN STARD13 STARD3 STARD9 STAT2 STAT3 STAT5A STEAP2 STEAP3 STEAP4 STIM1 STING1 STK32B STMN3 SULF1 SUSD6 SYNDIG1 SYNE1 SYNM SYT1 SYT17 SZRD1 TACC1 TAMALIN TANC1 TAP1 TAP2 TAPBP TBC1D17 TBX2 TCN2 TENM2 TEP1 TFAP2C TFE3 TFF3 TGFB3 TGFBI TGFBR2 THBS2 THRA THY1 TICAM1 TIMP1 TLCD1 TLE2 TLE5 TMBIM1 TMC8 TMEM101 TMEM115 TMEM127 TMEM132B TMEM138 TMEM158 TMEM161A TMEM18 TMEM200C TMEM266 TMEM63A TMEM63B TMEM81 TMEM86A TMPRSS5 TMSB10 TMT1A TMTC2 TNFAIP1 TNFAIP3 TNFRSF1A TNFRSF6B TNFSF12 TNFSF14 TOM1L2 TPGS1 TPP1 TPST2 TRAF3 TRAF7 TRAM2 TRANK1 TRAPPC10 TRERF1 TREX1 TRIM14 TRIM21 TRIM22 TRPV2 TSC22D4 TSKU TSPAN17 TSPAN9 TTC38 TTYH1 TUBB6 TYMP UAP1L1 UBFD1 UBL4A UBTD1 UNC93B1 USB1 USP18 VAMP1 VASN VEGFC VGLL4 VIM VPS13D VPS37B VSNL1 VWCE WASHC2A WIPF1 WLS WNT5A WWP2 WWTR1 XAF1 YIPF3 YJU2B ZBTB3 ZBTB42 ZCCHC24 ZDHHC22 ZFAND2B ZFPM1 ZFPM2 ZMAT3 ZMIZ1 ZNF263 ZNF311 ZNF426 ZNF467 ZNF527 ZNF536 ZNF544 ZNF548 ZNF615 ZNF703 ZNF878 ZNFX1 ZNRF3 ZYX
Column: 13578_2025_1443_MOESM9_ESM.xlsx-KO-NSCs-Unnamed_1

Genes (428): ADGRF3 ADHFE1 AGBL3 AGPAT2 ALKAL2 AMPD3 AMT ANGEL1 ANGPT1 ANKRD61 AP1AR AP1G2 AP1S1 APBA1 APOBEC3C APRT ARHGAP11A ARHGDIA ARHGEF25 ARHGEF39 ARID3B ARL2 ARMCX4 ARPC1B ARRB2 ASCL2 ATF6B B3GALNT2 BACE2 BAIAP2L1 BCAR3 BCL11A BCL6 BLACAT1 BMAL1 BMF BRD10 BTBD7 C12orf60 C17orf67 C1orf115 C8orf58 CA11 CA2 CALHM2 CAMKV CAPN6 CC2D1B CCDC112 CCDC13 CCDC167 CCKBR CD72 CD9 CDC42BPB CDH4 CDK18 CDK3 CDKN2C CELF5 CHRFAM7A CHTF8 CITED1 CKLF-CMTM1 CKMT1A CLDN6 CLSPN CLVS1 CNN2 COL4A6 COL8A1 COPZ2 COQ8A CORO1B CPLANE2 CPVL CRABP1 CRABP2 CSKMT CTSC CTTNBP2 CX3CL1 CYBA CYP27A1 CYP39A1 CYTH1 DACH1 DBP DCBLD1 DDIT4L DDX24 DEAF1 DIPK1A DIPK2A DMKN DNAAF2 DNAI1 DNASE1L1 DNM1 DRC10 DSG2 DTNA EBF1 EBF2 ECHDC3 EFCAB12 EGF EHMT2 EIF5B EMP3 ENHO EPCAM EPHX2 EPOR ERVMER34-1 ERVW-1 FAM117A FAM20A FAM3C FAR2 FBLL1 FBLN2 FBLN7 FBN1 FGF8 FGF9 FGFRL1 FGGY FHL3 FLAD1 FMN2 FOXG1 FRMD5 FRZB FTSJ3 FUOM FZD4 FZD5 GAL3ST1 GATAD2B GCNT1 GGACT GNB4 GNG7 GOLGA8K GPC3 GPM6A GPR143 GRB10 GRM2 GSDME HCN3 HDHD3 HECTD3 HES5 HHAT HIVEP3 HLA-DPB1 HSD17B14 HYAL3 HYI IDH3A IFNGR2 IGDCC4 IGLON5 IGSF9 IL32 IL4R INTS3 IRS4 ISYNA1 ITGA9 ITPRIPL1 KANK1 KATNAL2 KBTBD4 KCNAB3 KDM8 KIAA1143 KIF5C KLF6 KLHL3 KLRG1 KRT8 LARGE2 LDAF1 LFNG LGALS3BP LGR5 LHX2 LIN28A LIN28B LMO1 LMO3 LRAT LRP4 LTBP1 MAB21L2 MAGI1 MAK16 MAP3K21 MAPK10 MARCHF10 MARCHF3 MARK1 MCUB ME3 MECOM METTL24 METTL26 MFAP2 MIDEAS MLYCD MME MMP25 MOB2 MOCS1 MPPED1 MTARC2 MTSS1 MUC1 MYB MYCBP MYCN MYLK MYO10 MYOZ3 NABP1 NAV1 NECAB2 NEUROG1 NHLH2 NIPAL2 NLGN1 NLRX1 NME4 NMRAL1 NOM1 NOS2 NPIPB6 NR1H2 NR2E1 NRG3 NSG1 NUAK1 NUDT17 OCLN OPLAH OSBPL1A OSBPL6 OTX1 PABPC5 PAFAH2 PAM PAX6 PCDHB11 PCDHB3 PCK2 PCSK5 PCSK9 PDE8A PDGFRB PDLIM4 PER3 PFN4 PGGHG PHC3 PHLPP1 PIGB PITPNM2 PKP2 PLA2G2C PLS1 PNPLA3 PRELID3A PRKCD PRRC2A PRTG PTP4A3 PTPN13 PTPN18 PTPRO PTPRU PTPRZ1 PWWP3A PXN RAB11FIP1 RAB3B RAB3IP RAB6B RABGAP1L RAPGEFL1 RASSF3 RBPJ RCAN1 RDH10 REC8 RECQL5 REEP6 RETSAT RGMA RGS14 RHOD RIPK2 RMND5B RNF208 RNF217 RPL36A-HNRNPH2 RPSA RSPH1 RTL5 RTN4R RUMY1 RWDD2B SCUBE1 SDC1 SDC3 SDC4 SELENBP1 SEMA3F SEMA4B SEMA4D SERPINB6 SFXN2 SFXN3 SGIP1 SH3KBP1 SH3PXD2A SHMT2 SIDT2 SIRAL2 SLC10A3 SLC17A5 SLC1A4 SLC25A25 SLC27A2 SLC29A2 SLC2A12 SLC37A4 SLC45A3 SLC60A1 SLC6A8 SLC7A3 SLC8B1 SLIT2 SNX2 SORD SOX6 SP5 SP8 SPATA20 SPATA25 SPIDR SPOP SPRYD3 SPTLC3 SSH3 SST ST3GAL2 STK36 STX1A STX3 SUSD6 SWSAP1 SYN1 SYNGR2 SYNJ2BP-COX16 SYTL2 TAF3 TBKBP1 TCP11L2 TES TET3 TFAP2C TFAP4 TFDP2 TFRC TLE4 TMEM132C TMEM150C TMEM205 TMEM255A TMEM267 TMEM51 TMEM52 TMOD4 TMPRSS5 TNFRSF12A TPRA1 TREX1 TRIB2 TRIM25 TSPAN33 TSSK4 TST TTC21A TTC39A TXNDC5 UBALD2 USP27X VAMP1 VCAM1 VSIG10L WDR72 XKR5 ZBTB20 ZC3HAV1 ZDBF2 ZDHHC11 ZDHHC11B ZDHHC14 ZEB2 ZFP82 ZNF160 ZNF211 ZNF215 ZNF35 ZNF425 ZNF503 ZNF516 ZNF521 ZNF536 ZNF547 ZNF581 ZNF695 ZNF703 ZNF791 ZP3
Column: 13578_2025_1443_MOESM10_ESM.xlsx-IC-NSCs-Supplementary_Table_8_List_of_genes_with_expression_decreasing_with_time_in_IC1_HD_and_KO-NSCs

Paper: PMC12239503 (part 2 of 5)
